Source: Rummagene, which extracts columns of genes from supplementary tables. Genes are given as human symbols even where the study used another organism, and not in the table's order.

Genes (7): ABCA1, APOE, CPT1A, LRP1, NLRP3, TLR4, TREM2
Column: 13024_2025_Article_857.nxml-Table_3-Gene_symbol

Paper: PMC12139291
